Paper: PMC12674887
Gene lists read by software from the paper's tables and supplementary files (Rummagene). Names were converted to human gene symbols, whatever the organism studied; row order is not kept.

Column: thnov16p0637s2.xlsx-Sheet1-Disulfidptosis_Promoters
Genes (8): ABI2 BRK1 CYFIP1 NCKAP1 RAC1 RPN1 SLC3A2 WASF2

Column: thnov16p0637s2.xlsx-Sheet1-Disulfidptosis_Suppressors
Genes (34): BAP1 G6PD GYS1 LRPPRC NDUFA11 NDUFS1 NUBPL PGD PGLS RPE RPIA SLC2A1 SLC2A10 SLC2A11 SLC2A12 SLC2A13 SLC2A14 SLC2A2 SLC2A3 SLC2A4 SLC2A5 SLC2A6 SLC2A7 SLC2A8 SLC2A9 SLC45A1 SLC5A1 SLC5A10 SLC5A2 SLC5A4 SLC5A9 TALDO1 TKT TXNRD1

Column: thnov16p0637s3.xlsx-candidate_suppressors-n_cancer_is_the_number_of_cancer_types_whose_D-scores_are_significantly_correlated_to_the_gene
Genes (31): ATOX1 ATP5F1D AURKAIP1 CHCHD10 COPE COX14 COX4I1 COX6B1 EDF1 ELOB ETFB FAM174C GADD45GIP1 LAMTOR4 METTL26 MICOS13 MRPL28 MRPL41 MRPL55 MRPS34 MTLN NAA10 NDUFA13 NDUFA2 NDUFA3 NDUFB11 NDUFB7 NDUFS8 RNF181 SSR4 UXT

Column: thnov16p0637s3.xlsx-candidate_promoters-n_cancer_is_the_number_of_cancer_types_whose_D-scores_are_significantly_correlated_to_the_gene
Genes (475): ABL2 ACAP2 ACBD3 ACVR1 ADAM17 ADNP ADNP2 AFF1 AFF4 AFG2A AHNAK AIDA AKAP11 AKAP9 ALS2 ANAPC1 ANKFY1 ANKIB1 ANKRD17 ANKRD28 ANKRD50 APAF1 APC APPBP2 APPL1 AQR ARHGAP21 ARHGAP42 ARHGAP5 ARHGEF12 ARID1B ARID2 ARID4A ARID4B ARIH1 ARPP19 ASAP2 ASCC3 ASH1L ASXL2 ATF2 ATF6 ATG2B ATM ATRX ATXN1L AZI2 B3GALNT2 BACH1 BAZ2B BBX BCLAF1 BDP1 BICRAL BIRC6 BLTP1 BLTP3A BMPR1A BMPR2 BNIP2 BOD1L1 BPTF BRAF BRD10 BTBD7 CAMSAP1 CAMSAP2 CAND1 CAPRIN1 CASP8AP2 CBL CCDC117 CCDC186 CCDC93 CCNT1 CDC42BPB CDC73 CDK12 CDYL CEP120 CEP170 CEP295 CEP350 CFAP97 CHD2 CHD9 CHM CLASP1 CLCN3 CLOCK CLTC CNOT6 CREB1 CRYBG3 CSNK1A1 CTDSPL2 CTNND1 CTTNBP2NL CUL3 CUL5 CWC22 DCAF17 DDX21 DDX3X DDX46 DDX6 DENND4C DHX36 DHX9 DICER1 DIP2B DNAJB14 DNAJC24 DOCK7 DPP8 DSTYK DYNC1I2 DYNC1LI2 DYNC2H1 EDEM3 EIF2AK2 EIF3A ELF2 EMSY EP300 EPC2 ERCC6L2 EVI5 EXOC6B FAM13B FAM168B FAM20B FBXO11 FBXO30 FBXO38 FBXW11 FEM1B FER FHIP2A FRS2 FRYL FUBP1 GAB1 GATAD2B GCC2 GIGYF2 GOLM2 GPATCH2L GPATCH8 GPD2 GSK3B GTF2A1 GTF2I GTF3C4 HACE1 HBP1 HEATR5B HECTD1 HELZ HIPK1 HIPK3 HMG20A HNRNPR ICE1 ICE2 INO80 INO80D IPO7 IQGAP1 IREB2 ITGAV ITGB1 ITPRID2 JMJD1C JMY KANSL1L KAT6A KAT6B KDM3B KDM5A KIAA0232 KIDINS220 KIF1B KIF27 KIF2A KIF5B KLF3 KLHL11 KLHL28 KLHL9 KMT2A KMT2C KMT2E LANCL1 LATS1 LCOR LEMD3 LPP LRBA LRP12 LTN1 MACF1 MANEA MAP3K2 MAP4K3 MAP4K5 MAPK1 MAPK6 MARCHF7 MBD5 MED1 MED13 MED13L MED23 MEF2A METTL14 MEX3C MFAP3 MGA MIB1 MINDY2 MKLN1 MORC3 MTF1 MTMR9 MTPN MTX3 MYO9A N4BP2 NAB1 NAF1 NBEAL1 NCOA1 NCOR1 NEDD1 NEK1 NEMF NF1 NFAT5 NFXL1 NHLRC2 NIPBL NOTCH2 NPAT NR2C2 NSD3 NT5C2 NUP153 OSBPL8 OTUD4 PANK3 PBRM1 PCM1 PCNX1 PDS5B PDZD8 PHC3 PHF3 PHIP PIAS1 PIK3C2A PIK3C3 PIK3CA PIK3R4 PIKFYVE PJA2 PKN2 POLK POLR2B POMK PPP1R12A PRDM10 PRP4K PRPF40A PRR14L PRRC2C PTAR1 PTPN11 PUM2 QKI QSER1 RAB11FIP2 RAB3GAP1 RAB3GAP2 RALGAPA1 RALGAPB RANBP2 RAPGEF2 RAPH1 RASA1 RB1CC1 RBL2 RBM12B RC3H2 REST REV1 REV3L RFC1 RFX7 RIC1 RIF1 RNF111 RNF169 RNF38 RO60 ROCK1 ROCK2 RPRD1A RSBN1 RSF1 RUFY2 SAMD8 SASH1 SBF2 SBNO1 SCAF11 SCAF8 SCYL2 SDAD1 SDE2 SEC24B SECISBP2L SENP1 SEPTIN10 SESTD1 SETX SF3B1 SHPRH SIN3A SIRT1 SKIC3 SLAIN2 SLC39A6 SLC71A1 SLF2 SLK SLMAP SMAD1 SMAD5 SMARCA5 SMARCAD1 SMC3 SMC4 SMC5 SMCHD1 SMG1 SMG8 SOCS5 SON SOS1 SOS2 SP1 SP3 SPAG9 SPG11 SPIRE1 SPTY2D1 STAG1 STAG2 STAM2 STRN STX17 TAB2 TAF1 TAF2 TANC1 TAOK1 TASOR TASOR2 TBC1D14 TBC1D5 TCF12 TEAD1 TET2 TET3 TJP1 TLK1 TMEM184C TMF1 TMOD3 TNKS TNKS2 TNPO1 TOR1AIP1 TP53BP1 TP53BP2 TPR TRAF6 TRAPPC11 TRAPPC8 TRIM23 TRIM33 TRIP11 TRIP12 TRPM7 TSLIG2 TSLIG3B TSTD2 TTBK2 UBE3A UBE4A UBR1 UBR3 UBR4 UBR5 UBXN4 UBXN7 UPF2 USF3 USO1 USP1 USP12 USP24 USP34 USP37 USP46 USP47 USP8 UTRN VEZF1 VPS13B VPS13C VPS26A VRK2 WAC WAPL WDFY3 WDR26 WDR35 WDR44 WDR47 WNK1 WRN XPO4 XRN1 YAP1 YES1 YLPM1 YTHDC1 ZBED6 ZBTB1 ZBTB11 ZBTB41 ZC3H11A ZC3H13 ZDHHC17 ZFP91 ZFR ZHX1 ZKSCAN8 ZMYM4 ZMYND11 ZNF106 ZNF148 ZNF236 ZNF24 ZNF260 ZNF318 ZNF322 ZNF37A ZNF407 ZNF41 ZNF45 ZNF507 ZNF510 ZNF609 ZNF627 ZNF644 ZNF699 ZNF770 ZNF776 ZNF81 ZRANB1 ZSCAN29 ZZZ3
